Paper: PMC9243540
Source: Rummagene, which extracts columns of genes from supplementary tables. Genes are given as human symbols even where the study used another organism, and not in the table's order.

Column: Table_1.xlsx-tableS4-Unnamed_1
Caption: were unrelated members of a Chinese Han population. Their clinical characteristics are shown in **Supplementary Table 1**  Click here for additional data file
Genes (741): AADAC, AASS, ABHD8, ABL2, ACBD4, ACKR4, ACOT11, ACOXL, ACTG2, ACTL6B, ACTN4, ADAM18, ADCY6, ADGRA2, ADGRG6, ADGRL1, ADGRL2, ADGRL3, ADGRL4, ADGRV1, ADISSP, ADRA2B, ADRA2C, ADSS1, AGMAT, AGRN, AGXT, AHDC1, AIFM2, AIRE, AKR7A3, ALDH1L1, ALDH3A1, ALDH7A1, ALK, ALPL, AMACR, AMBN, AMPD1, ANG, ANGPTL6, ANGPTL7, ANKRD2, ANO2, ANXA13, AP3B2, APBA3, APOA1, APOB, APOC1, APOE, APOF, APOH, ARHGAP33, ARHGAP42, ARHGEF12, ARHGEF16, ARHGEF26, ARHGEF28, ARHGEF38, ART4, ASCL3, ATP13A2, ATP6V0A4, ATP7B, ATP8B1, ATXN2L, AVP, B3GALT1, B3GALT2, B3GAT3, BAIAP2, BCAP29, BCL2L10, BCO1, BDKRB1, BICD1, BMERB1, BNC1, BPIFB4, BPY2, BRAP, BRINP1, BTBD2, C12orf60, C1S, C6orf15, C9, CA14, CABIN1, CACNA2D1, CACNG5, CACNG7, CADPS, CALY, CAMK2B, CAPN10, CAPN15, CAPNS2, CAPZA3, CARMIL3, CAV1, CBLIF, CBX5, CBX8, CCDC171, CCDC177, CCDC54, CCDC9B, CCHCR1, CCL13, CCL16, CCL18, CCL27, CCNE2, CCR8, CD7, CDC42BPB, CDC73, CDH18, CDH19, CDH9, CDHR1, CDKL2, CDKN1C, CDKN2B, CDO1, CDX4, CEL, CEP55, CEP76, CEP89, CFAP263, CFI, CH25H, CHD3, CHEK1, CHRD, CHRM5, CHRNA3, CHST5, CHSY3, CIC, CIZ1, CLEC12A, CLIC2, CMBL, CMKLR2, CNGB3, CNOT3, CNPY4, CNTN1, COIL, COL1A2, COL4A5, COL5A1, COL6A2, COL7A1, COLEC10, COMP, CORO7, CPLX3, CPN2, CPS1, CRIP2, CRISP1, CSNK1G1, CST4, CTF1, CTSW, CUL4B, CXXC4, CYBB, CYLC1, CYP11B1, CYP1A1, CYP2C19, CYP4F12, CYP4F2, CYRIB, CYS1, DAPK2, DBNDD1, DCAF15, DCX, DDIT4L, DDN, DDR2, DEFA5, DEFB129, DEFB132, DGKI, DGKZ, DHCR7, DKK3, DLL1, DMRT2, DMWD, DNAAF1, DNAAF3, DNAH11, DNASE1L2, DNM1, DPEP1, DPEP3, DPP4, DPYS, DPYSL3, DSCAM, DSEL, DTX2, DTX3, DXO, ECE2, EDDM3B, EEF1A2, EFCAB11, EFHC2, EFHD1, EFNB2, EGFL6, EHBP1L1, EHMT2, EIF2S3, ELAVL2, ELMO3, ELOVL4, EMC9, EML1, EML2, EN2, ENO3, EPHB6, EPOR, EPRS1, ERAP2, ERBB4, EVI5, EVX1, EYA4, F10, FAF2, FAM107A, FAM186A, FAM9C, FCHO1, FCRL4, FGF14, FGF7, FGFBP1, FKBP5, FKRP, FLNA, FLRT1, FLT1, FLYWCH1, FMNL1, FNIP1, FOLH1, FOXA3, FOXD3, FOXG1, FOXI1, FRMPD1, FSD2, FUT3, GABRQ, GALNT14, GAS2L1, GATM, GC, GFPT1, GHRHR, GIPC1, GJB2, GLI1, GLI2, GLS2, GNAL, GNG2, GNRHR, GPC5, GPIHBP1, GPR137, GPR153, GPR25, GPR3, GPR32, GPR37, GPR88, GPSM3, GRB14, GRID1, GRIN2D, GRINA, GSG1, GUCA2B, GUCY2D, GULP1, H1-5, H2AC8, H2BC15, HAAO, HACD3, HAND2, HAPLN1, HAUS5, HBE1, HCFC1R1, HDAC7, HGS, HIVEP3, HLA-DQB1, HMGA1, HOXA2, HOXB9, HOXD1, HPS4, HPSE2, HRG, HRH2, HSD17B1, HSD17B14, HSD3B2, HSF1, HSPB7, HTN3, HTR4, ICAM5, IDUA, IFNA10, IFNA4, IFT74, IGF1, IL11, IL17A, IL18, IL19, IL1R1, IL1RAPL2, IL20, IL25, IL5RA, IL6ST, ILDR2, INCENP, INPP5B, INSYN1, INTS7, IRF2BP1, ITGB4, ITIH4, ITIH5, IYD, JAM2, JUND, KAZN, KCNC1, KCNC2, KCND2, KCNF1, KCNH4, KCNQ4, KCTD13, KDELR3, KDM6B, KHDRBS2, KIF3C, KLHL4, KMT2B, KNL1, KRT19, KRT27, KRT81, LAMA1, LAMA5, LAMC3, LBP, LDB2, LDB3, LECT2, LGALS2, LIMD2, LIN7C, LIPE, LMF2, LPAR1, LRP1B, LRP4, LRRC34, LSM11, LSP1, LTBP3, LURAP1L, MAGEA1, MANEA, MAP1S, MAP2K2, MAP4K2, MAPK4, MAPK8IP3, MARK2, MASP1, MAST1, MAST4, MAZ, MBD3, MBTPS2, MCOLN3, MDM4, ME3, MED16, MED18, MEDAG, MEGF6, MFGE8, MICALL1, MINK1, MIS18BP1, MKRN3, MMACHC, MNMIP1, MOB1A, MOGAT2, MPL, MPPED1, MS4A12, MSC, MSTN, MTA1, MTCL2, MUC3A, MYCBPAP, MYH14, MYH2, MYH7, MYL2, MYO7B, MYOM2, NAB2, NBEAL2, NDUFAF5, NEK1, NGB, NIN, NKAIN2, NKX2-8, NLGN3, NMD3, NME8, NMNAT2, NNAT, NPHS1, NPRL3, NR1D2, NR2E1, NRP2, NRXN2, NT5DC2, NTN1, NUTM2B, NXPH1, OCM2, OMP, OPRPN, OR52A1, OR6B1, OR7C1, OR7E24, OTOP2, OXT, P2RX3, P2RY2, PACS1, PATJ, PCDH8, PCDHB2, PCDHGC3, PCNX2, PCOLCE2, PDCD1LG2, PDE9A, PDGFA, PEAK1, PET117, PEX11A, PEX13, PEX16, PGGHG, PGGT1B, PHLDA3, PHLPP1, PHYHIP, PIERCE2, PIK3CG, PIP5K1C, PLA1A, PLA2G1B, PLA2G2F, PLCB1, PLCH2, PLD2, PLEC, PLEKHA2, PLEKHA5, PLEKHA7, PLEKHG2, PLEKHG3, PMEPA1, PNLIPRP1, PNMA2, PNPLA2, PODNL1, POLR2A, POU2F2, POU4F3, PPARD, PPFIA3, PPY, PRDM16, PRG4, PRKAR1B, PRKD1, PRPS1L1, PRR14, PRR3, PRRC2A, PRSS2, PRSS37, PRSS50, PRX, PTGER4, PTGIS, PTH2R, PTK2B, PTOV1, PURG, RAB38, RABEP2, RAD54L2, RAPGEF1, RAPH1, RARRES2, RBM26, RCVRN, RDH16, REG1B, RELN, RENBP, RERE, RGN, RGS6, RHBDD3, RHBDF2, RHOG, RIMS1, RIPOR1, RNF19B, RNF207, ROBO3, ROM1, RPA4, RPL3L, RPRD2, RRAD, RRP1, RSPH4A, RTN2, RYR3, SBNO2, SCAMP4, SCG3, SCN11A, SCNN1G, SCUBE2, SEC14L4, SEMA5A, SEMG2, SENP7, SERP2, SERPINB3, SETD1A, SEZ6L2, SFTPB, SH2D3A, SH3BP1, SH3GL1, SH3PXD2A, SHARPIN, SIM1, SIM2, SLC16A9, SLC22A7, SLC24A1, SLC24A2, SLC26A8, SLC28A2, SLC2A4RG, SLC34A1, SLC35G2, SLC36A4, SLC39A1, SLC39A2, SLC44A4, SLC48A1, SLC5A4, SLC6A19, SMAD1, SMC3, SMG5, SMG6, SMIM2, SMO, SNAI1, SNX16, SORBS3, SORCS3, SPATA6, SPATA7, SPI1, SPIN2A, SPINT3, SPOCK3, SREBF1, SRGAP1, SRY, SSUH2, ST6GALNAC6, STC2, STEAP1, STK11, STRN4, STXBP1, STXBP2, SV2C, SYBU, SYMPK, SYN1, SYNDIG1, SYNGR3, SYT17, SYT2, TAB1, TAF1C, TAS2R16, TBC1D16, TCEAL7, TCP11L1, TEDC1, TFDP3, TFEB, TGFB2, TH, TIAM1, TIMP4, TLE2, TLL1, TLN1, TMC7, TMEM158, TMEM225, TMEM238, TMPRSS15, TNC, TNFSF15, TNFSF18, TNK2, TNN, TNNI3, TOP3B, TPSAB1, TRABD, TRAF2, TRAF4, TREH, TRIM3, TRIM31, TRIM6, TRMT2A, TRMT61A, TROAP, TRPC6, TSBP1, TSC22D4, TSHR, TSKS, TSPAN16, TTR, TUBB4A, TULP1, UBE2O, UBE4B, UGT2B28, ULBP2, UNC13B, UPB1, USP46, USP51, UTS2, VAMP2, VASH1, VAV2, VDR, VEGFB, VIL1, VSNL1, VWA5B2, WAS, WHRN, WIPF3, WIZ, WNK4, WSCD2, XAF1, XCR1, XPNPEP2, XRCC4, ZBTB22, ZC3H7B, ZCWPW1, ZFP36L2, ZFR2, ZMIZ2, ZMYND8, ZNF124, ZNF233, ZNF250, ZNF345, ZNF358, ZNF362, ZNF407, ZNF446, ZNF541, ZNF580, ZNF646, ZNF649, ZNF667, ZNF765, ZNF837, ZNRF4, ZYX
